Gene lists read by software from the paper's tables and supplementary files (Rummagene). Names were converted to human gene symbols, whatever the organism studied; row order is not kept.

Genes (32): ABCD1, ABCD3, ACAA1, ACOX1, ACOX2, ACOX3, CYP4A11, DDO, DHRS11, DHRS7B, ECHS1, EHHADH, ELOVL1, FABP1, GLTP, HADHB, HSD17B4, LARS2, LONP2, LZTR1, MOCS2, NR1H2, PEX1, PEX11B, PEX5, PEX6, PMM2, PPARA, PPP4R4, SCP2, SLC25A17, SUOX
Column: Table1.xlsx-Sheet1-Gene_Symbol

Paper: PMC13518125
